Source: Rummagene, which extracts columns of genes from supplementary tables. Genes are given as human symbols even where the study used another organism, and not in the table's order.

Genes (17): APEX1, BLM, EP300, FEN1, GINS4, MCM10, MCM7, MRE11, OGG1, PARP1, RAD51, TERF1, TOMM20, WRN, XPA, XRCC5, XRCC6
Column: genes-12-01919.nxml--Protein
Caption: interacts with p53 and can sequester its transcriptional activity, ([44]; see the mitochondria section, **Table 2**)  RECQL4 Protein interactionsp300Cut5MCM7MCM10SLD5TRF1TRF2WRNBLMKU70KU80MRE11RAD51APE1FEN1OGG1PARP1POL βXPAp53TOM20

Paper: PMC8701316
